Paper: PMC6032541
Source: Rummagene, which extracts columns of genes from supplementary tables. Genes are given as human symbols even where the study used another organism, and not in the table's order.

Column: 12864_2018_4902_MOESM7_ESM.xlsx-Sheet1-Unnamed_4
Caption: Using data from all experiments (Table 1), there were 865**7**  Table S5. Genes that display significant differential splicing between breeds. (XLSX 38 kb)
Genes (123): ABCC3, ACBD7, ACSL1, ADRM1, ANKRD22, ANXA5, APEX1, ASAP1, ATP11A, ATXN2L, BAMBI, BMP2, CARS1, CARS2, CDH3, CDHR5, CLCN6, CNDP2, CNNM3, CNOT11, COPG1, CPNE3, CSN3, CTNND1, CTSW, CYTH1, DALRD3, DEXI, DHX9, DYSF, EGR1, ELP5, EPG5, ERAP2, ERLIN2, EXOC2, FAM20C, FAM219A, FANCI, FAS, FHDC1, FIP1L1, FLNB, GBP5, GNPTG, GPR157, GRB10, HCK, HDDC3, HGSNAT, IKBKE, ILK, IRF7, ITGA9, KANK2, KCTD7, LAMC2, LARGE1, LIG1, LMTK2, LRRK1, MAP3K9, MCM3AP, MICAL3, MMP19, MYH9, NDUFS2, NIPA2, NMNAT2, NRDE2, PACS2, PACSIN2, PACSIN3, PHACTR4, PIEZO1, PIGO, PINK1, PLEC, PLEK, PPT1, PTGES3, PTPRC, RAP1GAP2, RASGEF1B, RASSF5, RIMKLA, RXRB, SCFD2, SEC23B, SH3PXD2B, SHROOM3, SLC20A1, SLC31A2, SLC38A9, SLC6A12, SLC9A8, SMARCA4, SMARCD1, SNRNP70, SOCS2, SPINT1, SPTBN2, STC2, TACC1, TAF2, TARBP1, TBCE, TEAD4, THYN1, TJAP1, TK2, TMEM132A, TMEM87B, TRAM1, TTC7A, TTI2, UBAP2, UBE3C, UBR5, VAV2, VAV3, XPO6, ZNF335

Column: 12864_2018_4902_MOESM8_ESM.xlsx-Sheet1-Unnamed_5
Caption: excision ratios for adjacent exons and introns both be associated with the same SNP, 13**8**  Table S6. Summary of significant cis splicing sQTLs (within 1 Mb distance to the exon). (XLSX 14902 kb)
Genes (968): A2M, ABCA10, ABCA7, ABCB8, ABCC1, ABCC3, ABCD3, ABCE1, ABHD6, ABLIM1, ABO, ABR, ABRACL, ABTB1, ACAD10, ACBD7, ACER3, ACO1, ACOX1, ACOX3, ACP5, ACSS1, ACTN4, ADA2, ADAM19, ADAM9, ADAP2, ADARB1, ADCK5, ADGRE3, ADGRL2, AGAP1, AGAP3, AGGF1, AGMO, AGO3, AGPS, AHCTF1, AIFM2, AK2, AKAP13, ALDH5A1, ALKBH8, ALPL, AMDHD1, AMN, ANKEF1, ANKRD23, ANKRD39, ANKRD54, ANXA1, ANXA2, ANXA3, ANXA5, AOX1, AP1B1, AP4M1, APMAP, APOBR, APP, APPL2, ARCN1, ARFGAP3, ARFGEF1, ARFIP2, ARGLU1, ARHGAP21, ARHGAP27, ARHGAP29, ARHGAP30, ARHGEF1, ARHGEF10L, ARHGEF39, ARID1A, ARL4D, ASAP1, ASB8, ASCC1, ATE1, ATOX1, ATP11A, ATP2A3, ATP2B2, ATP2C1, ATP6V1G1, ATPAF1, ATR, B2M, B4GALT3, BBS2, BCAP29, BCCIP, BIN2, BIRC6, BKGD, BLTP2, BMPR2, BPHL, BPI, BRF1, BSCL2, BTF3, BUB1, C12orf75, C18orf21, C1GALT1, C1orf52, C2orf76, C4A, C4BPA, C4orf46, C5, C8G, CA9, CACNB3, CACYBP, CALD1, CANX, CAP1, CAPN1, CAPN7, CAPNS1, CAPZA1, CARS2, CASP3, CBX5, CCDC63, CCDC69, CCN1, CCNE1, CCNI, CCT5, CD1A, CD1E, CD300LG, CD320, CD40, CD44, CD47, CD5, CD58, CD74, CDC37, CDCA7L, CDH10, CDK17, CDK5RAP2, CENPF, CENPN, CEP162, CEP164, CEP57, CEP57L1, CEP89, CEP95, CFHR5, CHCHD10, CHD2, CHD3, CHD4, CHD8, CHI3L1, CHL1, CIZ1, CLEC12A, CLEC4D, CLEC4E, CLEC6A, CNDP2, CNOT11, CNOT3, CNPY1, CNTRL, COA1, COG1, COG3, COG4, COPA, COPG1, COQ10A, CP, CPLANE2, CPSF1, CPSF3, CPT1C, CREB3, CRLF2, CSDE1, CSF2RB, CSN2, CSN3, CSPP1, CSTF1, CTDSP1, CTNND1, CTNS, CTPS1, CUEDC1, CUL3, CYFIP1, CYFIP2, CYGB, CYP20A1, CYP2B6, CYP39A1, CYP4B1, DAB2IP, DAPP1, DARS2, DCAF11, DCAF15, DCPS, DCSTAMP, DDOST, DDRGK1, DDX1, DDX19A, DDX27, DDX39B, DDX5, DEK, DENND4B, DENND4C, DENND6B, DERA, DGAT2, DGUOK, DHX37, DHX9, DIS3L, DIXDC1, DMWD, DNAH11, DNAH7, DNAJC10, DNAJC13, DNAJC6, DNASE2, DNMT1, DNTTIP2, DOCK10, DOCK2, DOCK5, DOP1B, DRC11, DUSP22, DYNC1H1, DYNC2I1, DZIP1, E2F2, EAF1, EAPP, ECHDC3, EEF1A1, EEF1B2, EEF1G, EFNA2, EHD3, EIF2AK2, EIF2B1, EIF4B, EIF4ENIF1, ELAPOR1, ELAPOR2, ELP2, EMILIN2, ENTPD7, ENTPD8, EP300, EPS15, EPS8L1, ERAP1, ERAP2, ERBIN, ERMP1, ERO1A, ERP44, ESYT1, ESYT2, ESYT3, ETS1, EVL, EXOSC7, EZH2, F11R, F13A1, F2RL3, FADD, FADS2, FAH, FAM184A, FAM20C, FBH1, FBN1, FBRSL1, FBXO40, FBXO9, FCER1G, FCMR, FCSK, FGR, FHAD1, FITM1, FKBP15, FLI1, FLNB, FLOT1, FLVCR1, FNIP1, FOLH1, FOXJ3, FRYL, FSAF1, FUBP3, FUOM, FUS, FYRD1, G3BP1, GALK1, GANC, GART, GBA1, GBP5, GDAP2, GGA1, GGA2, GGPS1, GIMAP8, GLB1L3, GLIPR1, GLOD4, GLRX3, GMPR, GOLGB1, GPATCH2, GPN1, GPN3, GPNMB, GPR171, GPS2, GRAMD4, GRHL1, GRK4, GSDMA, GSTA4, GTF3C1, GTF3C3, GTPBP2, HCK, HDAC4, HEATR1, HECTD3, HERC4, HERC6, HGD, HMCES, HMGCS2, HOOK1, HPSE, HS2ST1, HSD11B1L, HSD17B4, HSDL1, HSF4, HSPA14, IARS2, ICAM2, IDH1, IFI6, IFNAR1, IFNGR1, IFRD1, IFT52, IKZF4, IL12B, IL12RB2, IL20RB, IL27RA, IL33R, IL4I1, IMPA1, IMPG2, INF2, ING5, INPP5B, INPP5D, INSYN1, INTS11, INTS3, INTS9, IPO5, IPO9, IQGAP1, IRF5, ISCU, ITFG1, ITGAD, ITGAM, ITGAV, ITPR1, ITPR2, IWS1, JAML, JARID2, JMJD4, KAT6B, KBTBD4, KCNN1, KCNN4, KCTD19, KCTD20, KDM5B, KIDINS220, KIF14, KIF15, KIF21B, KIF7, KIR2DS1, KIRREL3, KLHDC8A, KLHL33, KLRF1, KMO, KMT2B, KMT2C, KPTN, KRCC1, KRT19, KYAT3, LCP1, LDLRAD3, LGALS3BP, LGMN, LHPP, LIG1, LIMCH1, LIN7A, LPIN1, LPL, LRBA, LRP1, LRP10, LRP5, LRP6, LRRC1, LRRC40, LRRK2, LSM14A, LSP1, LY6D, LY9, LYPD8, LYSMD2, LYST, LZTR1, M6PR, MACF1, MAN2A1, MAP2, MAP2K1, MAP4K1, MAP4K2, MAP4K3, MAP4K4, MAPK14, MAPK8, MASTL, MBD3, MCF2L, MCM3AP, MCOLN2, MCTP2, MDK, MDM2, MEF2A, MEGF9, METAP1D, METTL23, MFSD12, MGAM, MGST3, MICU2, MLLT11, MLX, MORC3, MORN4, MPHOSPH6, MPHOSPH8, MPL, MRC2, MRPS18A, MRPS18C, MRPS7, MS4A1, MS4A7, MSH3, MSMO1, MSTN, MTA2, MTHFD1, MTHFSD, MTRFR, MUC13, MVK, MX2, MYBPC2, MYBPH, MYCBP2, MYH14, MYH4, MYH9, MYLK4, MYO18A, MYO1C, MYO5C, MYO9B, N4BP2L1, NAA20, NAA25, NAAA, NAB2, NAGK, NAV3, NCAPD2, NCAPH, NCKAP1L, NCOA2, NCOA6, NCOR2, NCSTN, NDUFS7, NEB, NFATC3, NFIA, NFIB, NFYC, NHLRC3, NIBAN3, NIPA1, NIPA2, NIPAL2, NLRC5, NLRP1, NMNAT2, NOP14, NOP2, NOP53, NOTCH2, NPL, NR3C1, NT5C2, NUCB1, NUDT1, NUDT17, NUF2, OAS2, OAZ1, OAZ2, ODR4, OGFOD1, OLFM1, OLFM4, OPA1, OSBP2, OSBPL1A, OSBPL3, OSBPL9, OSCP1, P2RY12, P4HA1, P4HB, PA2G4, PACSIN2, PAEP, PAK1, PANX2, PARD3, PARP11, PARP12, PARP8, PARP9, PBX1, PBXIP1, PCBP2, PCED1B, PCNT, PDCL3, PDE2A, PDZK1, PECAM1, PFKP, PGAM5, PHF1, PHLDB2, PHTF1, PI4K2A, PI4KA, PIAS1, PIERCE1, PIEZO1, PIK3C2B, PIK3CG, PIKFYVE, PINK1, PITRM1, PITX2, PKN3, PLCL2, PLD2, PLD4, PLEKHA5, PLEKHN1, PLK3, PLPP7, PLPPR5, PLXNC1, PLXND1, PMF1, PML, PMPCB, PMS1, PMVK, PNPLA1, PNPLA6, PNPLA7, POGK, POLDIP3, POLH, POLR2B, POLR3G, POMP, POU2F1, PPID, PPIH, PPIP5K2, PPP1R11, PPP1R1B, PPP1R7, PPT1, PRCC, PREX1, PRKAA1, PRKAA2, PRKAR1B, PRKCI, PRKCQ, PRKD3, PRP4K, PRPF8, PRR11, PRR14L, PSMB10, PSMB2, PSMB8, PSMC4, PSTPIP1, PTBP3, PTP4A3, PTPN18, PTPN6, PTPRC, PVALB, PVRIG, PYGL, QTRT2, RAB19, RAB30, RAB3GAP1, RABEP1, RABEP2, RABGAP1, RAD51D, RALGPS2, RANGAP1, RAP1A, RAPGEF1, RAPGEF2, RASA1, RASGEF1B, RASSF4, RB1CC1, RBBP5, RBL1, RBL2, RBM42, RBSN, RCBTB1, RCSD1, RESF1, RFESD, RFX7, RGS18, RGS6, RHOBTB1, RILPL2, RINL, RINT1, RNASEL, RNF144B, RNF213, RNF5, RNPC3, ROCK1, ROCK2, RPL11, RPL28, RPL7A, RPP14, RPS18, RPS23, RPS5, RPS6KB2, RPS7, RPS8, RPS9, RTF1, RTN4, RUNX3, RYK, S100A12, SAFB, SAMHD1, SASS6, SAXO1, SBF1, SCAF8, SCAI, SCMH1, SCP2, SCRN3, SCYL1, SDCBP, SDF4, SDHAF4, SDHB, SDHC, SEC23B, SEMA4D, SERINC5, SERPINA11, SETX, SF3A1, SFI1, SFXN5, SH2D3C, SH3GL3, SH3TC1, SHC1, SIGLEC1, SIRT2, SKIC2, SLC27A6, SLC29A4, SLC30A2, SLC35A3, SLC35E3, SLC38A11, SLC38A12, SLC38A9, SLC39A11, SLC39A9, SLC40A1, SLC44A2, SLC48A1, SLC49A3, SLC4A8, SLC5A9, SLC71A2, SLC75A1, SLC7A7, SLX9, SMARCC2, SMC6, SNRNP200, SNRPD2, SNW1, SNX30, SORT1, SPECC1L, SPMAP1, SPOCK2, SPTAN1, SPTBN2, SQSTM1, SRPRA, SRRM2, SRSF11, SSH1, SSRP1, ST6GALNAC5, STAP1, STARD3, STK11IP, STK40, STON2, STRIP2, STX1A, STYX, SUFU, SUGP1, SUGP2, SUN2, SUPT5H, SYNCRIP, SYT4, SYT7, SYT8, SYTL3, TACC3, TAF2, TAF6L, TAPBP, TARBP1, TAX1BP1, TBC1D13, TBC1D15, TBC1D8, TBC1D9, TBCCD1, TBCE, TCF12, TCF3, TCHP, TCP11L2, TCTN2, TDRD9, TEDC2, TEN1, TEPSIN, TESC, TESK2, TF, TGFB2, TGFBRAP1, TGM3, THAP2, THBS1, THEM4, THEMIS2, THTPA, THUMPD2, TIAM1, TIE1, TIPRL, TJP3, TLK1, TM6SF1, TMCO4, TMEM132B, TMEM14A, TMEM167A, TMEM169, TMEM205, TMEM229B, TMEM254, TMEM41A, TMEM50A, TMEM50B, TMTC3, TMX3, TNFAIP2, TNFAIP3, TNFSF10, TNIK, TNIP1, TOR1AIP1, TP53BP1, TP53INP2, TPCN1, TPCN2, TPST1, TRAF3IP3, TRAPPC9, TRAT1, TRIM2, TRIM25, TRIM45, TRRAP, TSPAN2, TTC1, TTC21B, TTC3, TTC38, TTC7A, TTI1, TTLL1, TTYH2, TUBB2A, TUBB4B, TUT7, TXNDC11, TXNRD2, TYROBP, UBA6, UBASH3B, UBE2J1, UBE2O, UBE2Q1, UBE2Q2, UBE3C, UBE3D, UBR2, UBR5, UBXN2A, UEVLD, UFSP2, UGT8, UNC13D, UNC45B, UNC50, UQCRB, UQCRC2, UROC1, UROS, USF1, USO1, USP1, USP12, USP21, USP40, VAV3, VIPR2, VNN1, VNN2, VPS41, VSIR, VSTM4, VTCN1, VWF, WARS1, WDR3, WDR31, WDR47, WDR62, WDR73, WDR86, WHRN, WIPI1, WNK1, WWP2, XRCC1, XRCC4, YBX1, YME1L1, YTHDF3, ZAP70, ZC3H8, ZC3HAV1, ZDHHC13, ZDHHC19, ZDHHC4, ZFC3H1, ZFHX2, ZFP82, ZFYVE26, ZMAT5, ZNF205, ZNF227, ZNF24, ZNF317, ZNF326, ZNF335, ZNF527, ZNF677, ZNF74, ZNFX1, ZRANB3, ZSCAN16

Column: 12864_2018_4902_MOESM10_ESM.xlsx-Sheet1-Unnamed_3
Caption: were tested for overlap with detected sQTLs, eeQTLs and geQTLs (Fig. 7, Additional file **10**)  Table S8. SNP overlap between expression QTLs and SNPs with pleiotropic effects on conventional traits of dairy cattle. (XLSX 38 kb)
Genes (98): ABCF1, ABO, AIG1, AMIGO2, ARHGEF1, ATF4, CAPN1, CD37, CD5, CES3, CHIA, CHKA, CPSF1, CSF2RB, CSF3R, CSKMT, CSN3, CYB5D2, DDX1, DENND3, DGAT1, DGKZ, EEF1G, EIF3L, ESPL1, ETFB, EXOC3L4, F13A1, FBF1, FXYD6, GFUS, GPAA1, GPR155, GPS1, GSDMD, HADH, HIBCH, IFITM10, IFT22, JTB, KDELR1, LGALS12, LSP1, LTBP3, LY6D, LYPD8, MGST1, MROH1, MTA2, MVK, MYH9, NCAPD2, NCF4, NLK, ORAI2, PCED1B, PCOLCE, PIPOX, PLEC, PLOD3, POLD1, POLRMT, PPP1R15A, PPP6R1, PRRC2A, PSTPIP1, PYGL, RASSF6, RICTOR, SACK1H, SCRIB, SCRN3, SERPINB9, SLC17A7, STAT5A, STAT5B, SYT8, TAF6L, TBCB, TFAP2C, THUMPD2, TMEM170B, TNFAIP2, TULP3, USO1, VPS28, VRK3, VWCE, WDR74, XRCC1, ZNF383, ZNF546, ZNF613, ZNF614, ZNF672, ZNF677, ZNF692, ZPR1

Column: 12864_2018_4902_MOESM10_ESM.xlsx-Sheet1-Unnamed_4
Genes (8): CTU1, DGAT1, DKK2, GC, IL7R, MGST1, MUC1, PAEP

Column: 12864_2018_4902_MOESM11_ESM.xlsx-Sheet1-Unnamed_3
Caption: detected sQTLs, eeQTLs and geQTLs (Fig. 7, Additional file 10: Table S8, Additional file **11**)  Table S9. SNP overlap between expression QTLs and SNPs with pleiotropic effects on conventional traits of beef cattle. (XLSX 20 kb)
Genes (60): ALDH16A1, ALDH1L2, AMIGO2, ATP2A3, C12orf75, CA9, CAPN1, CARNS1, CCDC8, CD5, CORO2A, CTNS, DOCK2, DPP3, ERAP1, ERAP2, FHIP1A, IL4I1, LCORL, LGALS12, LTBP3, MAP3K8, MAP4K2, MCM7, MED28, MTA2, NDUFV1, NR1H2, NSMAF, NUDT8, NUP214, PCED1B, PECAM1, PELI3, PITPNM1, PLPP7, PPP1CA, PROKR1, PTGDR2, PYGM, RAB2A, RO60, RPP40, RPS6KA4, SDCBP, SLC17A7, SRD5A1, SSB, SYT7, TAF6L, TBCB, TCP11L2, THUMPD2, TM7SF2, TOR1A, TXNIP, WASHC4, WDR62, WDR74, ZNF614
